Source: Rummagene, which extracts columns of genes from supplementary tables. Genes are given as human symbols even where the study used another organism, and not in the table's order.

Genes (14): CALD1, CRABP2, HSPA5, IL1B, KIF5B, KRT81, LMNB1, NDRG1, NPM1, P4HB, PGP, STMN1, SYNE1, TYRP1
Column: marinedrugs-22-00020.nxml-Table_2-Gene_Name

Paper: PMC10817243
